Paper: PMC13570222
Gene lists read by software from the paper's tables and supplementary files (Rummagene). Names were converted to human gene symbols, whatever the organism studied; row order is not kept.

Column: BJH-209-964-s001.xlsx-FD067GI_AE9a_1_MS-Gene_names
Genes (118): SRSF4 H2AC4 HNRNPU TRIM25 HNRNPDL H4C1 KRT5 SNRPB2 RBM28 FUS KRT1 SSB RPL13 YBX1 HSPA5 HNRNPA1 ACTB PTBP1 PABPN1 RBM3 DDX21 SUB1 SF1 SART3 EIF4G2 PABPC4 SEPTIN7 DDX17 HNRNPM CPNE7 EIF4A3 KRT2 RTCB HNRNPA2B1 S100A8 QKI HRNR KRT16 XRCC6 SRRM1 SFPQ ZC3HAV1 SERBP1 RPL5 HNRNPA0 DHX9 LRPPRC DDX39B DDX5 CHTOP MSN CDKN2AIP HNRNPUL1 POLDIP3 SRSF8 EIF2AK2 SNRPD2 TARDBP RBM14 DDX3X HNRNPUL2 TUBA1B EEF1A1 HSPA8 EDC4 ILF2 KRT14 TSLIG3B PA2G4 HSPA9 XRN2 RBMX HNRNPK SF3A2 HNRNPH1 STAU1 SARNP NUCLEOLIN FAM120A PCF11 HNRNPD DHX36 ZC3H4 NONO SRP72 SNRPE H2BC1 EDC3 SYNCRIP YBX3 DCD RAN MYH9 RBM33 RPS25 ALB UBTF SRSF7 U2SURP NPM1 EWSR1 KRT10 NUDT21 TCOF1 DEFA1 ALYREF HNRNPAB IGF2BP3 KRT9 HNRNPL HNRNPA3 MCCC2 HNRNPH3 IGF2BP2 KHDRBS1 PCBP2 ILF3 HNRNPR

Column: BJH-209-964-s001.xlsx-FD067GI_AE9a_0_MS-Gene_names
Genes (114): DHX9 KRT14 HBD RPSA CHTOP KRT9 RPL17 RPS3A DDX17 ABCF1 TAF15 DDX3X CDKN2AIP ACTB NUDT21 HNRNPA2B1 DHX36 EWSR1 KRT6B PSPC1 H2BC1 HNRNPUL1 HSPA9 HBA1 PABPN1 SNRPD2 MCCC2 SFPQ HNRNPH3 DDX21 CASP14 EEF1A1 HNRNPA0 ZC3HAV1 RPL19 SF3A3 DEFA1 HNRNPAB RAN RACK1 FLG SAFB NUCLEOLIN RPL8 HNRNPH1 SART3 SUB1 SNRPA ILF3 HSPA8 HNRNPC XRN2 SRSF8 HRNR HNRNPD SPEG STRBP SSB ALB NONO HNRNPU IGF2BP2 RBMX EIF4A3 H4C1 IGF2BP3 HNRNPK KRT5 CELF2 HNRNPA3 SNRPB KRT77 RPS28 TRIM25 SNRPB2 KRT1 SERBP1 ZFR FLG2 RPL15 STAU1 NPM1 PTBP1 KPRP RPS5 BUB3 FSCN1 DDX5 DKC1 KRT2 YBX1 HNRNPM ALYREF RBM3 PA2G4 SYNCRIP RPL22 ILF2 PABPC1 HNRNPF COL1A1 YBX3 DHX15 POLDIP3 EIF2AK2 MEPCE DCD RBM28 RTCB HNRNPA1 FUS KRT10 TUBA1B H2AX

Column: BJH-209-964-s001.xlsx-FD067GI_AE_1_MS-Gene_names
Genes (118): PA2G4 PTBP1 HNRNPD YBX3 SRSF2 RPL3 KRT5 VIM NUCLEOLIN RPL5 HNRNPM RPLP1 RPL14 DDX1 TUBA1B TSLIG3B RPL13 RPS14 MTHFD1 PPIB MSN SART3 POLDIP3 HNRNPK RPL10A RPS25 ERH DEFA1 HNRNPUL1 H4C1 MAP4 SRSF5 XRN2 KRT9 SFPQ NUDT21 HRNR HNRNPA3 ILF3 HSPA8 DDX21 RPS27A KRT2 ZC3HAV1 NACA LRPPRC RBMX TPM3 RPL31 HNRNPUL2 NONO HNRNPU TARDBP H2AC4 DDX17 H2BC12 C1QBP RPL23A RPS7 RPS13 HNRNPA2B1 COL1A1 EEF1A1 QKI HNRNPH3 RACK1 DHX36 ZNF346 SYNCRIP RPL8 HNRNPA0 SERBP1 ACTB RPL24 KRT10 SRSF1 HNRNPA1 SNRPA RAN ILF2 RPS6 FAM120A MYH9 SUB1 SNRPB ALYREF RPS3A HNRNPAB RPSA DCD CLP1 KRT14 HSPA5 YBX1 FUS RPL12 HNRNPR DDX5 DDX39B RPLP0 SRP14 KRT6A COL1A2 MCCC1 ALB PCBP2 RTCB EIF2S2 KRT1 EDC4 NPM1 DHX9 HBB HNRNPDL S100A8 SRSF3 MDH2 RTCA

Column: BJH-209-964-s001.xlsx-FD067GI_AE_0_MS-Gene_names
Genes (110): RPL10 HNRNPM KRT5 NACA HBB NONO RPL13 HBA1 KRT9 HNRNPA2B1 U2AF2 SRSF7 PPIB DDX39B HNRNPK RPL7 H2AC4 TRIM25 DCD NUCLEOLIN RPL12 RPL8 HNRNPU YBX3 MRM1 RTCA NAA16 DHX9 TUBA1B RPL5 ALYREF EDC4 RPS27A EIF2AK2 FLG POLDIP3 PTBP1 DDX21 KRT14 NUDT21 FUS RPS20 ILF2 SFPQ CAPRIN1 NPM1 RPS10 HNRNPR SARNP EIF4A3 KRT1 HNRNPDL PCBP2 RPL21 FLG2 RPS3 EWSR1 DEFA1 HSPA8 RPS24 RPS3A SUB1 HNRNPA0 KRT10 HNRNPD SYNCRIP GAR1 LOC102724594 SNRPD2 SSB DSG1 SNRPE RPS7 RPS25 ACTB DDX3X HNRNPH3 RPL14 IGF2BP3 HNRNPAB HNRNPA1 ALB SERBP1 YWHAE MCCC2 YBX1 ILF3 RTCB H2BC12 EEF1A1 RPS2 RPLP0 DDX5 H4C1 DDX17 DHX36 HNRNPA3 HNRNPF LRRC59 HRNR RBMX RPS6 KRT2 IGF2BP2 HSPA5 MATR3 RPL19 COL1A1 CASP14 SNRPA

Column: BJH-209-964-s001.xlsx-FD067GI_AE9a-short_1_MS-Gene_names
Genes (26): KRT18 PKM H2AX HNRNPA2B1 ACTB GAPDH TKT KRT9 ALDOA TUBB4B HSPA1A LDHB HSPD1 RPL4 KRT1 PA2G4 PFN1 EEF1A1 NPM1 HNRNPM HNRNPA1 ENO1 HSPA8 HSP90AA1 H2BC12 TUBA1B

Column: BJH-209-964-s001.xlsx-FD067GI_AE9a-short_0_MS-Gene_names
Genes (505): RPS3 RRP9 RPS7 HSPD1 EIF4B API5 SARNP PRDX4 TOP2B SMN1 SRP68 SFPQ NPM1 IARS1 USP39 H4C1 CPSF7 RPL23 DIDO1 ATXN2L THOC2 SF1 RBM3 SEPTIN7 EEFSEC KPRP ERI1 DAZAP1 NIFK FBL TRIM25 PHGDH SMARCD2 CDC73 HMGN3 RPL7 EIF4A2 SBNO1 RSL1D1 FSCN1 HSPA9 MSH6 PRRC2C BTK EEF1B2 ZNF207 DDX50 SART3 TSLIG3B RPA1 YBX3 RPL18A SRRT SMU1 KRT10 RNPS1 DHX36 FNDC3B RACK1 MICOS13 MCCC2 CCT2 H1-10 EIF4G1 EIF4A3 PRPF8 DUS3L PHAX HSPA14 EIF2B4 RPL12 PAIP1 YBX1 HMMR RUVBL1 RTCB IQGAP1 NAF1 DTD1 H2AC4 SRSF3 FXR1 CEP170 SNRNP70 RPL18 WDR74 TIA1 ATXN2 TRIM28 DDX3X QKI CHD4 U2SURP SNRPA BTF3 RPL7A EIF3H KRT6A STAU1 MTREX SERBP1 RPS13 MTA2 OSBPL8 SCAF4 ILF3 NAT10 RPS28 DKC1 GTF2F2 GTF2F1 MEPCE HRNR RFC2 HNRNPAB AIMP2 MRPS22 ESYT2 RRBP1 SUB1 HSPA5 DOCK11 MRM1 SMARCA4 IFI16 GNL3 MCCC1 MRPL12 THYN1 ARL6IP4 HNRNPH2 EIF3A YARS1 RPL4 G3BP2 RBM27 EPRS1 PRR12 TOP2A RPS8 SSRP1 TOP1 SNRPA1 ACTL6A MYH9 MYBBP1A SF3B1 RPSA BAIAP2 NOLC1 RPS4X HNRNPM HSPB1 ASCC3 RPS9 KPNA2 RCC2 RPL13 AP3D1 HMGB3 RRP1 RPN1 SRP14 H1-5 HNRNPA3 RUVBL2 HBD ATP5F1B LARP1 PRKRA RPS16 NEMF LRPPRC SRSF2 EDC4 IGF2BP3 SUPV3L1 DNAJA1 RPS14 AP2A1 MYL6 XRN1 ACTB SMARCC1 DDX21 DDX1 WDR82 MRTO4 DOCK2 RPL13A HSPA8 HNRNPL SUPT16H DDX39B ANKRD17 CKAP5 DNAJC21 LARP7 RBM14 LYAR SYNCRIP NUDT21 NELFCD TXN PCBP1 EIF2S3 ZRANB2 RRP1B EIF5B SMARCC2 DIP2B CCT5 HSPA1L KRT73 PRKDC MAP4 PRPF31 KIF4B APEX1 ZC3HAV1 TOE1 CFAP54 RPL24 TFB1M NUMA1 ERH RPL9 RTRAF PUF60 MTHFD1 RPS11 NOP58 SNRPD2 PRRC2A HNRNPH1 HGF RPP40 MOGS HMGN1 RPS3A NELFB MRPL11 EDC3 NPAS2 HNRNPUL2 LOC102724594 TARDBP GATAD2A EIF4A1 CLASP2 GRSF1 EWSR1 MATR3 KRT9 DNAJC9 HNRNPF DDX20 CAPRIN1 EML3 RPS27A CIRBP EPB41L2 H3C1 RPL10 RBM39 CPNE2 TCOF1 DARS2 SRP72 BUB3 HNRNPA2B1 RTCA CELF2 RPL6 SND1 RBM10 CRNKL1 RPS6 RPL8 PURB FUBP3 HDAC1 SRPRB PUS1 FEN1 TMA16 HBS1L EIF2A ARHGEF2 LSM14A MSN ARRDC1 NUCLEOLIN HMGB2 IGF2BP2 NUMB UPF2 KHSRP DYNC1H1 KRT2 ABCF1 GCN1 DDX24 DARS1 DDX6 HNRNPUL1 HSP90AB1 ILF2 EIF3D EIF2AK2 HNRNPA0 MED23 ZFR EEF1G STRAP CHTOP RBBP4 RPL27A COIL RAN SRSF4 PPIB PCBP2 EEF2 U2AF2 DHX15 ELAVL1 HNRNPH3 ALB KRT14 ATP5F1A EEF1A1 RPL10A GEMIN5 NSUN2 MIDEAS RPS19 GTPBP1 DDX17 KIF2A GSN PABPC1 BRIX1 DIS3 HNRNPDL FAM120A TMPO RPS17 TP53 PNPT1 SRP19 SRPK1 PBRM1 DHX30 DRG1 PXK XRCC5 DDX28 H2BC12 RCC1 RBM7 CPSF6 CMTR1 RANBP1 CDC5L DNAJC2 RBM12 SNRNP200 AP2B1 SRSF7 TCERG1 FUS GTF2I CWF19L1 DDX5 LSM12 KARS1 PCF11 FUBP1 HNRNPD LUC7L2 SUMO3 RPL26 SRRM1 RPL5 EIF3L YTHDF3 MBNL1 STT3B CELF1 XRN2 SRP9 PA2G4 DBR1 HNRNPA1 NACA EIF5 THRAP3 SMARCE1 RPLP1 NCBP2AS2 LARS1 RPS26 GLUD1 TUBA1B EIF2S1 FAM32A SF3B2 DCD RPLP0 HDLBP SSB G3BP1 POLR2E PABPN1 RPL22 HNRNPU RPS24 ALYREF WBP11 RPS10 RPS25 LSM5 HNRNPC PARP1 RFC5 EIF4G2 POLDIP3 LRRC59 RPS5 SLIRP KRT1 RFC4 TUBB HNRNPR PATL1 DDX23 PES1 FLNC EIF2S2 SNRPD1 EFTUD2 DNMT1 RPP30 COL1A1 TFAM SNRPE SRPRA PTBP1 CSDE1 PPP1CA FTSJ3 RPS15A AQR RPL29 C1QBP RPL11 MAP1S RPL15 RPL17 MTHFD2 PABPC4 RPS15 TRMT2A HDGFL2 SNRPB2 SSBP1 SMC4 COL1A2 PPAN NOP56 ASPH TRMT6 UPF1 DDX41 EIF3F RBM28 UBTF DHX9 TAOK3 RFC1 HNRNPLL CCT8 RPS18 CCT4 DIMT1 NHP2 PHF6 KRT5 PSPC1 PRPF19 HNRNPK XRCC6 SNRPB DDX54 HCFC1 ARID1A PURA DDX49 RPS2 NONO CDKN2AIP RSBN1L EIF3CL RPL14
